Paper: PMC12139312
Source: Rummagene, which extracts columns of genes from supplementary tables. Genes are given as human symbols even where the study used another organism, and not in the table's order.

Column: 13578_2025_1414_MOESM2_ESM.docx-0-Gene_name_Homo_sapiens
Genes (15): GAPDH, ABCC9, WNT7A, WNT3A, ABCB11, ABCA10, WNT10B, ABCB5, WNT3, ABCB4, ABCG2, ABCB1, ABCE1, WNT7B, ABCA13
